Paper: PMC3458110
Gene lists read by software from the paper's tables and supplementary files (Rummagene). Names were converted to human gene symbols, whatever the organism studied; row order is not kept.

Column: pone.0045684.pdf-3-Unnamed_3
Genes (17): CCND2 CLDN1 COL4A6 COL7A1 ITGA6 ITGB2 ITGB4 ITGB6 KRT14 KRT17 KRT5 KRT6A KRT6C LAMB3 NRCAM TGFA TP63
